Paper: PMC4642715
Source: Rummagene, which extracts columns of genes from supplementary tables. Genes are given as human symbols even where the study used another organism, and not in the table's order.

Column: v1.xml-Table_2-Mutated_Gene
Genes (6): CEBPA RUNX1 PTPN11 TP53 NPM1 NRAS
